Paper: PMC8895540
Source: Rummagene, which extracts columns of genes from supplementary tables. Genes are given as human symbols even where the study used another organism, and not in the table's order.

Column: 12961_2022_829_MOESM2_ESM.docx-2-Unnamed_0
Caption: public health librarian. Full search terms and history can be found in Additional file **2**  Additional file 2: Search terms and results
Genes (15): RPS25 RPS24 RPS27 RPS15 RPS16 RPS26 RPS17 PSMD1 RPS13 RPS18 RPS5 RPS21 RPS20 RPS23 RPS19
